Paper: PMC3443634
Gene lists read by software from the paper's tables and supplementary files (Rummagene). Names were converted to human gene symbols, whatever the organism studied; row order is not kept.

Column: v1.xml-Table_2-Gene
Genes (17): LRP1 SERINC1 CRIM1 NTRK3 CMYA5 LRP8 COLQ NUTF2 NOS1AP DCLRE1C EML5 PTPN21 DIPK1A GLI1 LRP1B ZNF592 GRID1
